Paper: PMC11794546
Source: Rummagene, which extracts columns of genes from supplementary tables. Genes are given as human symbols even where the study used another organism, and not in the table's order.

Column: 42003_2025_7598_MOESM3_ESM.xlsx-4-Ensembl_Gene_ID
Genes (1414): A1BG AACS AAMDC AARS1 ABAT ABCB6 ABCC4 ABCD4 ABCF3 ABHD14A ABHD14B ABHD17C ACAA2 ACADM ACADS ACAN ACAT1 ACE ACE2 ACO1 ACO2 ACOT1 ACP2 ACP3 ACP5 ACSM2A ACTBL2 ACTRT1 ACY3 ADAMTS1 ADAMTS15 ADAMTSL2 ADCY2 ADD1 ADGRE5 ADH1C ADH5 ADI1 ADIPOQ ADSL ADSS2 AEBP1 AFM AGA AGL AGMAT AGT AGTPBP1 AHSG AIFM1 AKAP12 AKAP7 AKR1B1 AKR1B10 AKR1C2 AKR1C3 AKR7A2 AKT2 ALB ALDH16A1 ALDH1A3 ALDH2 ALDH3A1 ALDH3B1 ALDH4A1 ALDH6A1 ALDH7A1 ALDH8A1 ALDOB ALOX12 ALOX12B ALOX15B ALOX5AP ALPI ALPL ALYREF AMBP AMY2A AMY2B ANG ANGPTL1 ANGPTL2 ANGPTL3 ANGPTL8 ANP32B ANPEP ANXA3 ANXA6 ANXA7 ANXA8L1 ANXA9 AP1B1 AP2M1 AP2S1 APBB1IP APCS APEX1 APLP2 APMAP APOA4 APOA5 APOC1 APOC3 APOD APOH APP APRT AQP2 AQP7 ARFGAP3 ARFGEF1 ARFGEF3 ARHGAP1 ARHGAP29 ARHGAP6 ARHGEF10L ARHGEF7 ARL13B ARMH4 ARPC5L ARPIN-AP3S2 ARSB ARSL AS3MT ASL ASMTL ASPDH ASRGL1 ATE1 ATP13A3 ATP1A1 ATP1B1 ATP5F1B ATP5MF-PTCD1 ATP5PB ATP6AP1 ATP6V0A1 ATP6V0A4 ATP6V0C ATP6V1B1 ATP9A ATRN ATXN10 AXL AZGP1 B3GNT8 B3GNT9 B4GALT1 B4GALT3 B4GALT4 BAG3 BAIAP2L1 BASP1 BBS1 BBS9 BCAM BCAS1 BCR BGN BHMT BHMT2 BKGD BLNK BLVRA BLVRB BMP6 BPGM BPHL BPI BPIFA1 BPIFB1 BPIFB2 BRAF BSG BST1 BST2 BTF3 BTN2A1 BTNL3 BTNL8 C11orf52 C12orf75 C16orf89 C18orf63 C1QA C1QC C1QTNF5 C1R C1S C1orf116 C1orf56 C3 C4BPA C5 C6orf132 C7 C8A C8B C8G C9 CA1 CA12 CA14 CA2 CA3 CALCA CALD1 CAMP CANT1 CAPG CAPN1 CAPN6 CAPN7 CAPNS1 CAPZB CASP14 CASP6 CAT CBL CC2D1B CCDC22 CCN3 CCS CCT3 CD14 CD248 CD276 CD2AP CD300A CD38 CD47 CD55 CD59 CD7 CD82 CD84 CD93 CDC42BPA CDC42SE2 CDH1 CDH11 CDH15 CDH16 CDH19 CDH2 CDH3 CDH6 CDHR2 CEACAM1 CEACAM5 CEACAM6 CEACAM7 CELSR2 CETP CFHR1 CFP CGA CGN CHGB CHI3L1 CHIT1 CHM CHMP2A CHMP4C CHMP5 CIAO3 CIAPIN1 CILK1 CILP2 CKAP5 CLC CLCA4 CLDN11 CLDN2 CLEC14A CLIC3 CLIC5 CLIC6 CLRN3 CLSTN1 CLTRN CNDP1 CNDP2 CNN2 CNN3 CNNM3 CNOT12 COBLL1 COL14A1 COL15A1 COL1A2 COL4A1 COL4A2 COL4A3 COL5A1 COL5A3 COL6A1 COL6A2 COL6A3 COMMD3-BMI1 COMP COPB1 COPB2 CORO1A CORO1B CP CPAMD8 CPB2 CPE CPM CPN1 CPN2 CPNE1 CPNE2 CPNE3 CPNE8 CPPED1 CPQ CPVL CPXM2 CRABP1 CRB2 CRB3 CREG1 CRISP1 CRISPLD1 CRNN CRP CRYAB CRYBG1 CRYM CRYZ CS CSF1R CSNK1G1 CSPG4 CST4 CST6 CSTA CTH CTNNA1 CTNND1 CTSA CTSD CTSF CTSH CTSS CTSV CTSZ CUBN CUL1 CYB561 CYBA CYBRD1 CYP4A11 CYS1 CYSRT1 DAB2 DCD DCDC2 DCHS1 DCPH1 DCTN1 DCXR DDR2 DEK DEPTOR DIAPH2 DIP2B DKK1 DKK3 DLD DMGDH DNAJB6 DNAJC11 DNAJC7 DNASE1L1 DNASE2 DNPEP DNPH1 DOCK2 DOCK7 DOCK8 DOP1B DPEP1 DPP3 DPP4 DPP6 DPYSL2 DPYSL5 DSC1 DSC2 DSC3 DSG1 DSG2 DSG3 DSP DUOX2 EBP ECHDC1 ECHS1 ECM1 EDDM3A EDDM3B EFEMP2 EFNB1 EGFR EHD3 EHD4 EHHADH EIF2S2 EIF2S3B EIF3A EIF3B EIF3CL EIF3F EIF4B EIF4G2 EIF5 EIF5B ELFN1 ENDOD1 ENG ENPEP ENPP3 ENPP6 ENTPD5 EPCAM EPHA10 EPHA7 EPHB2 EPHB3 EPHB6 EPHX2 EPN2 EPRS1 EPS8L2 EPX ERAP2 ERO1A ESAM ESD ETF1 ETFA EVPL EXOC2 EXOC4 EXOC7 F12 F13A1 F2 F5 F9 FAH FAM114A1 FAM151A FAM171A1 FAM234A FARSB FASN FAT4 FBN1 FBP1 FBP2 FBXO2 FCN1 FCN2 FCSK FERMT1 FERMT3 FETUB FGA FGB FGFBP1 FGFR4 FGG FGL1 FGL2 FGR FH FHIT FKBP4 FKBP5 FLG FLG2 FLNA FLRT2 FLVCR2 FN3K FN3KRP FNTA FOLR1 FPR1 FREM2 FRK FSTL3 FSTL4 FTCD FUCA1 FUCA2 FURIN FUS FUT6 FXYD6-FXYD2 FYB2 FZD8 G3BP2 GAA GALC GALE GALK1 GALM GALNT10 GALNT16 GALNT6 GALT GAMT GANAB GARS1 GAS6 GATM GBA1 GBP1 GBP6 GBP7 GCLC GCN1 GDF15 GDI2 GDPD3 GET3 GGACT GGH GGT1 GINM1 GIPC1 GIPC2 GK2 GLA GLB1L GLO1 GLRX3 GLUD1 GLYAT GM2A GMDS GMPR GMPR2 GNA14 GNAS GNB1 GNPTG GOLM1 GOT2 GP1BA GP2 GP5 GPC1 GPC3 GPD1 GPI GPR155 GPRC5A GPT GPX1 GRHPR GRN GSK3A GSR GSS GSTA2 GSTK1 GSTM2 GSTM3 GSTO1 GSTP1 GSTZ1 GUCA2B GUCD1 GUSB GYG1 H1-10 H1-3 H2BC17 H3-7 HAAO HABP2 HACD3 HADHA HADHB HAGH HAMP HARS1 HBD HBM HCK HDDC2 HDGF HDHD2 HDLBP HEXA HGD HGFAC HGS HIBCH HID1 HINT3 HIP1R HK3 HLA-B HLA-C HLA-DRB1 HMCN1 HMOX1 HNMT HNRNPH1 HNRNPUL2 HP HPCAL1 HPD HPS6 HPX HSP90AB1 HSPA12A HSPA12B HSPA13 HSPA4 HSPA6 HSPA9 HSPD1 HTRA1 HYAL1 HYI HYOU1 ICAM1 ICAM2 IDE IDH1 IDH2 IDUA IFI30 IFIT5 IFNAR2 IFT140 IFT172 IFT27 IFT38 IFT56 IFT70A IFT74 IFT80 IFT81 IGFBP5 IGFBP6 IGLL5 IL18BP IL1R1 IL23R IL6ST ILDR1 ILK IMPA2 INF2 INHBC INHBE INPP1 INPP5A INPP5E IQGAP1 IRGQ ITCH ITFG1 ITGA3 ITGB2 ITGB8 ITIH1 ITIH2 ITIH4 ITLN1 IVL JCHAIN JPT2 KCNJ1 KCP KCTD12 KIAA0513 KIAA1614 KIF12 KIF23 KIF5B KL KLC2 KLK1 KLK10 KLK13 KLK14 KLK2 KLK3 KMO KNG1 KRIT1 KRT1 KRT10 KRT16 KRT18 KRT19 KRT2 KRT35 KRT4 KRT5 KRT6A KRT6B KRT6C KRT7 KRT74 KRT76 KRT77 KRT78 KRT79 KRT82 KRT85 KTN1 KYAT3 KYNU L1CAM LAD1 LAMB2 LAMC1 LAMP1 LAMTOR5 LANCL2 LBP LCN2 LCP1 LEP LGALS3BP LGALS9 LGMN LHPP LMAN1 LMAN2 LMNB1 LMTK2 LNPEP LOX LOXL2 LPA LPL LRG1 LRP11 LRP2 LRPAP1 LRRC19 LRRC38 LRRC47 LRRD1 LRRN4 LRSAM1 LSR LTBP2 LTF LUM LY6D LYPLA1 LYPLAL1 LYVE1 MADCAM1 MAL2 MAMDC2 MAN1C1 MAN2A1 MAN2A2 MAN2B2 MANBA MAOB MAP4K3 MAP4K4 MARCKS MARS1 MAT2B MB MBL2 MBTPS1 MCAM MCCC2 MCEMP1 MDH2 ME1 MEFV MEGF8 MELTF METAP1 METAP2 MFGE8 MGAM MGAT1 MGAT2 MIEN1 MINPP1 MIOX MIPOL1 MME MMP2 MMP7 MMP9 MMRN2 MNDA MOCS2 MON2 MPDZ MPO MRC1 MRC2 MRGPRF MRI1 MSLN MST1 MT1G MTHFD1 MTHFS MUC13 MUC4 MUC5B MVB12A MVK MXRA5 MYDGF MYH15 MYO1B MYO1D MYO1E MYO1F MYO5B MYO5C MYO6 MYOC MYOF NAGA NAPSA NARS1 NAT1 NAT8 NAXE NBAS NCCRP1 NCF1 NCF2 NDRG1 NDUFA10 NDUFA9 NDUFS2 NECAP1 NECTIN1 NECTIN2 NELL1 NHERF1 NHERF2 NHLRC2 NHSL3 NID1 NIF3L1 NIPSNAP1 NIT2 NOS2 NPDC1 NPEPPS NPHS1 NPHS2 NPR1 NPR3 NQO2 NRAS NT5C NT5C3A NT5DC1 NT5E NTN4 NUBP2 NUCB1 NUDT5 NUDT9 OAF OAS2 OGFOD3 OLFM1 OLR1 OMD OPTN ORM1 ORM2 OS9 OSBP OSCAR OSCP1 P4HB PACS1 PACSIN2 PAFAH1B1 PAH PAICS PAK2 PAK4 PALS1 PAPPA2 PARD3B PAWR PBLD PC PCDH12 PCDHA11 PCDHA13 PCDHB1 PCDHGB2 PCDHGC3 PCDHGC5 PCK1 PCNX4 PCOLCE PCOLCE2 PCYOX1 PDCD6IP PDE12 PDE8A PDE9A PDGFRB PDIA4 PDLIM1 PDXK PDXP PDZK1IP1 PEBP4 PEF1 PEPD PFAS PFKM PFKP PGA3 PGC PGCKA1 PGD PGK2 PGLS PGLYRP1 PGM1 PGM2 PGP PHKG2 PHPT1 PI16 PI3 PIGR PIK3IP1 PILRA PIP PIP4K2C PIPOX PKD2 PKM PKN2 PKP1 PLA1A PLA2G2A PLA2G4D PLA2R1 PLAA PLAT PLAU PLBD1 PLBD2 PLCB3 PLCD1 PLCG2 PLD1 PLD3 PLEK PLEKHA1 PLG PLIN3 PLLP PLOD3 PLP2 PLPBP PLSCR4 PLTP PLXDC1 PM20D2 PMM2 PNP PODXL PON1 POSTN PPA1 PPCS PPIC PPP1R13L PPP2R5D PPT1 PRCP PRELP PREP PRG2 PRKACA PRKAR2A PRKCSH PRKD1 PRKD2 PRKDC PRNP PROCR PROM1 PROM2 PROS1 PROSER2 PRSS2 PRSS8 PRUNE1 PSCA PSG11 PSMA7 PSMB6 PSMB7 PSMD1 PSMD3 PSMF1 PTBP1 PTGDS PTGR1 PTGS1 PTPA PTPN23 PTPRG PTPRS PTX3 PVR QARS1 QDPR QNG1 QSOX1 RAB11B RAB11FIP1 RAB11FIP5 RAB17 RAB21 RAB23 RAB27A RAB29 RAB3B RAB3D RAB6D RAB7A RAB9A RALA RALB RALBP1 RANBP1 RARRES1 RARS1 RASEF RBP2 RDH11 REEP6 REG1A REPS1 RETN RHCG RHOC RHOF RHPN2 RIDA RILPL2 RNASE1 RNASE2 RNASE3 RNASE4 RNASE6 RNASET2 RNPEP ROBO4 ROCK1 RP2 RPA3 RPAP3 RPL13 RPL17-C18orf32 RPL28 RPN1 RPS11 RPS16 RPS7 RPTN RRAS RTKN RTN4 RTN4R RTN4RL2 S100A12 S100A14 S100A16 S100A7 SAA2-SAA4 SAMD9 SAMM50 SARDH SARS1 SCAMP1 SCARB2 SCGB1A1 SCIN SCNN1G SCOC SCP2 SCPEP1 SCRN2 SDC2 SDC4 SDCBP2 SDK1 SEC14L2 SECTM1 SELENOF SELENOO SEMA3A SEMA3D SEMA3F SEMA4A SEMA4D SEMA5A SEMG1 SEMG2 SEPHS2 SEPSECS SEPTIN9 SERINC3 SERPINA1 SERPINA3 SERPINA5 SERPINB1 SERPINB10 SERPINB13 SERPINB2 SERPINB3 SERPINB4 SERPINB5 SERPINB8 SERPINC1 SERPIND1 SERPINF1 SERPING1 SERPINI1 SFPQ SFRP1 SFT2D2 SGSH SH2D4A SH3BP4 SH3GL1 SH3KBP1 SHANK2 SHBG SHISA5 SHISA7 SHTN1 SIAE SIGLEC1 SIRPB1 SKAP1 SKIC3 SKP1 SLC12A1 SLC12A9 SLC13A3 SLC15A2 SLC17A5 SLC18A2 SLC1A5 SLC22A11 SLC22A13 SLC22A2 SLC22A4 SLC22A6 SLC22A8 SLC25A5 SLC26A4 SLC27A2 SLC2A13 SLC2A2 SLC2A3 SLC2A5 SLC2A8 SLC2A9 SLC30A4 SLC30A7 SLC34A1 SLC35A5 SLC35F2 SLC35F6 SLC36A2 SLC3A1 SLC44A2 SLC46A1 SLC47A1 SLC49A4 SLC4A1 SLC5A1 SLC5A12 SLC6A14 SLC6A19 SLC7A9 SLC9A1 SLC9A3 SLCO4C1 SLITRK1 SLITRK5 SLK SLPI SLX9 SMIM1 SMO SMPD1 SMR3B SNCG SND1 SNX18 SNX2 SNX27 SNX6 SOD2 SORD SORT1 SPARCL1 SPART SPINK2 SPINT1 SPINT2 SPOCK1 SPOCK2 SPON1 SPP1 SPP2 SPR SPRR1A SPRR3 SPTA1 SPTBN2 SQOR SRP68 SRR SSC5D SSH3 ST13 ST14 ST3GAL4 ST3GAL6 ST6GAL1 STAM STAM2 STAMBP STARD10 STAT3 STAT5B STAT6 STEAP2 STEAP4 STK10 STK38 STRADA STRADB STX3 STX7 STXBP3 SUCLG1 SULT2B1 SUMF1 SUSD2 SVEP1 SYK SYPL1 SYTL2 TALDO1 TAX1BP1 TBC1D10A TBC1D10B TBC1D4 TBC1D8B TBCD TCIRG1 TCN2 TECPR1 TF TFF1 TFF2 TGFBR3 TGM3 THBS1 THBS4 THOP1 THSD7A TIGAR TIMP3 TIPE2 TLN1 TLR2 TLR5 TMBIM1 TMC4 TMED10 TMED9 TMEFF2 TMEM106A TMEM192 TMEM37 TMEM63A TMOD3 TMPO TMPRSS11B TMPRSS11D TMPRSS11E TMT1A TNFSF10 TOGARAM1 TOM1 TOM1L1 TOMM40 TOR1A TP53I3 TPMT TPP1 TPPP3 TPRN TPT1 TREH TREM2 TRHDE TRIM16 TRIM25 TRIM29 TRIM47 TRIOBP TRIP10 TRIP6 TRPV6 TSLIG1 TSPAN8 TSPO TST TTC21B TTC8 TTLL12 TTN TTR TUBB2B TUBB4B TWF1 TWSG1 TXNDC17 TXNDC5 UBA5 UBA6 UEVLD UGGT1 UGT1A8 UGT2B7 ULBP3 ULK3 UMPS UNC13B UNC45A UNC93B1 UPK1B UPK2 UPK3A UQCRC2 USP14 VASP VAT1 VCAM1 VGF VIL1 VILL VMO1 VNN1 VPS13C VPS26C VPS29 VPS37C VSIG4 VSIR VTN VWA1 WAS WASHC4 WDFY1 WDR1 WDR35 WDR7 WDR72 WFDC1 WIPF1 WIPF2 WWP1 XPNPEP2 XPNPEP3 XRCC5 XYLT2 YARS1 YBX3 YOD1 ZC2HC1C ZC3HAV1 ZDHHC1 ZFYVE19 ZMPSTE24 ZNF507 ZNF534

Column: 42003_2025_7598_MOESM3_ESM.xlsx-4-Gene_Symbol
Genes (2012): AACS AAMDC AARS1 AASDHPPT ABAT ABCB6 ABCC4 ABCD4 ABCF1 ABCF3 ABHD14A ABHD17B ABHD17C ABI2 ABO ABRACL ACAA1 ACAA2 ACADM ACADS ACAN ACAT1 ACE ACE2 ACO2 ACOT1 ACP1 ACP2 ACP3 ACP5 ACSM2A ACTBL2 ACTN1 ACTN4 ACTRT1 ACY3 ADAM10 ADAMTS1 ADAMTS15 ADAMTSL2 ADCY2 ADD1 ADGRE5 ADH1C ADH5 ADH6 ADI1 ADIPOQ ADIRF ADSL AEBP1 AFM AGA AGL AGMAT AGT AGTPBP1 AHCY AHSA1 AHSG AIF1L AIFM1 AIP AK1 AK3 AK4 AKAP12 AKAP7 AKR1B1 AKR1B10 AKR1C2 AKR1C3 AKT1 AKT2 ALB ALDH16A1 ALDH1A3 ALDH2 ALDH3A1 ALDH3B1 ALDH4A1 ALDH6A1 ALDH7A1 ALDH8A1 ALDOA ALDOB ALDOC ALOX12 ALOX12B ALOX15B ALOX5AP ALPI ALPL ALYREF AMBP AMY2A AMY2B ANGPTL1 ANGPTL2 ANGPTL3 ANGPTL8 ANKRD22 ANP32B ANPEP ANTXR1 ANXA2 ANXA3 ANXA4 ANXA6 ANXA7 ANXA8L1 ANXA9 AP1B1 AP1G1 AP1M1 AP2M1 AP2S1 APBB1IP APEX1 APLP2 APMAP APOA1 APOA2 APOA4 APOA5 APOC1 APOC3 APOD APOH APOM APP APPL1 APPL2 APRT AQP2 AQP7 ARCN1 ARF4 ARFGAP3 ARFGEF1 ARFGEF3 ARHGAP1 ARHGAP29 ARHGAP35 ARHGAP6 ARHGAP9 ARHGDIB ARHGEF10L ARHGEF7 ARL1 ARL13B ARL3 ARL6 ARMH3 ARMH4 ARPC1B ARPC5L ARPIN-AP3S2 ARSB ARSL AS3MT ASL ASMTL ASPA ASPDH ASRGL1 ATE1 ATF6B ATG3 ATG5 ATOX1 ATP13A3 ATP1A1 ATP1B1 ATP5F1B ATP5MF-PTCD1 ATP5PB ATP5PO ATP6AP1 ATP6AP2 ATP6V0A1 ATP6V0A4 ATP6V0C ATP6V0D2 ATP6V1A ATP6V1B1 ATP6V1B2 ATP6V1C1 ATP6V1C2 ATP6V1E1 ATP6V1F ATP6V1G1 ATP6V1G3 ATP6V1H ATP9A ATRN ATXN10 AXL AZGP1 AZU1 B3GNT2 B3GNT8 B3GNT9 B4GALT1 B4GALT3 B4GALT4 BAG2 BAG3 BAIAP2L1 BASP1 BBOX1 BBS1 BBS5 BBS9 BCAM BCAS1 BCR BGN BHMT2 BID BKGD BLMH BLNK BLVRA BMP6 BPGM BPHL BPI BPIFA1 BPIFB1 BPIFB2 BRAF BSG BST1 BST2 BTF3 BTN2A1 BTNL3 BTNL8 C11orf52 C16orf89 C18orf63 C1R C1RL C1S C1orf116 C1orf56 C2 C4A C4BPA C5 C6orf132 C7 C8A C8B C8G C9 CA12 CA14 CAB39 CAB39L CACNA2D1 CACYBP CADM4 CALB1 CALCA CALD1 CALML3 CAMK1D CAMP CANT1 CAP1 CAPN1 CAPN2 CAPN6 CAPN7 CAPNS1 CAPS CAPZA1 CAPZA2 CAPZB CASP14 CASP6 CAT CBL CBR1 CC2D1A CC2D1B CCDC22 CCDC6 CCNY CCNYL1 CCT3 CCT4 CCT6A CCT7 CCT8 CD14 CD248 CD276 CD2AP CD300A CD38 CD47 CD53 CD55 CD59 CD63 CD7 CD81 CD82 CD84 CD9 CD93 CDA CDC42BPA CDC42SE2 CDC50A CDC50B CDH1 CDH11 CDH15 CDH16 CDH19 CDH2 CDH3 CDH6 CDHR2 CDK6 CEACAM1 CEACAM5 CEACAM6 CEACAM7 CELSR2 CERT1 CETP CFAP20 CFB CFD CFHR1 CFP CGA CGN CHGA CHGB CHI3L1 CHIT1 CHM CHMP1A CHMP2A CHMP2B CHMP4C CHMP5 CHORDC1 CIAO3 CIAPIN1 CILK1 CILP2 CKAP5 CKM CLC CLCA4 CLDN11 CLDN19 CLDN2 CLDN23 CLDN3 CLEC14A CLEC3B CLIC1 CLIC3 CLIC4 CLIC5 CLIC6 CLMP CLN5 CLRN3 CLSTN1 CLTRN CMBL CMIP CNDP1 CNDP2 CNFN CNN2 CNN3 CNNM3 CNOT12 CNP CNTN1 CNTNAP2 COBLL1 COL14A1 COL15A1 COL1A1 COL1A2 COL4A1 COL4A2 COL4A3 COL5A1 COL5A3 COL6A1 COL6A2 COL6A3 COMMD3-BMI1 COMP COPB1 COPB2 COPE COPG1 COPS6 COPS8 CORO1A CORO1B CORO7-PAM16 COTL1 COX6B1 CP CPAMD8 CPB2 CPE CPM CPN1 CPN2 CPNE1 CPNE2 CPNE3 CPNE5 CPNE8 CPPED1 CPVL CPXM2 CPZ CRABP1 CRABP2 CRB2 CRB3 CREG1 CRHBP CRISPLD1 CRISPLD2 CRNN CRP CRYAA CRYAB CRYBG1 CRYGD CRYM CRYZ CS CSDE1 CSE1L CSF1 CSF1R CSNK1G1 CSPG4 CSRP1 CST4 CST6 CSTA CSTB CTH CTNNA1 CTNND1 CTSA CTSB CTSD CTSF CTSH CTSL CTSO CTSS CTSZ CTTN CUBN CUL1 CUL4A CXADR CXCL12 CYB561 CYB5A CYBA CYBB CYBRD1 CYP4A11 CYS1 CYSRT1 CYSTM1 CZIB DAB2 DAG1 DARS1 DCD DCDC2 DCHS1 DCPH1 DCTD DCTN1 DCTN3 DCTN6 DCXR DDAH1 DDB1 DDC DDI2 DDOST DDR2 DDT DDX1 DDX19A DDX39B DDX3X DDX6 DECR1 DEFA4 DEFA5 DEFB1 DEK DENND2D DENR DEPTOR DHX15 DIAPH2 DIP2B DKK1 DKK3 DLD DLST DMGDH DNAJA2 DNAJB1 DNAJB6 DNAJC11 DNAJC7 DNASE1L1 DNASE2 DNM1L DNM2 DNPEP DOCK2 DOCK7 DOCK8 DOP1B DPEP1 DPP3 DPP4 DPP6 DPT DPYSL2 DPYSL5 DSC1 DSC2 DSC3 DSG1 DSG2 DSG3 DSP DUOX2 DUSP23 DUSP3 DYNC1H1 DYNC1I2 DYNC1LI2 DYRK2 EBP ECHDC1 ECHS1 ECM1 EEF1B2 EEF1D EEF2 EFEMP1 EFEMP2 EFHD1 EFHD2 EFNA1 EFNB1 EGFR EHD1 EHD3 EHD4 EHHADH EIF2S1 EIF2S2 EIF2S3B EIF3A EIF3CL EIF3F EIF3G EIF3K EIF4B EIF4G1 EIF4G2 EIF5 EIF5B EIF6 ELANE ELFN1 ENDOD1 ENG ENO2 ENOPH1 ENPEP ENPP3 ENPP6 ENTPD5 EPCAM EPHA1 EPHA10 EPHA4 EPHA7 EPHB2 EPHB3 EPHB6 EPHX2 EPN2 EPRS1 EPS8L2 EPX ERAP2 ERLIN1 ERO1A ERP44 ESAM ESD ESYT1 ETF1 ETFA EVPL EXOC2 EXOC4 EXOC7 EXOC8 EZR F10 F11R F12 F13A1 F2 F5 F9 FABP1 FABP3 FABP4 FABP5 FAH FAM151A FAM171A1 FAM180B FAM234A FAM3C FARSB FASN FAT4 FBN1 FBP1 FBP2 FBXO2 FBXO21 FCGBP FCN1 FCN2 FCN3 FCSK FEM1B FERMT1 FERMT2 FERMT3 FETUB FGA FGFBP1 FGFR4 FGG FGL1 FGL2 FGR FH FHIT FIS1 FKBP4 FKBP5 FLG FLG2 FLNA FLOT1 FLRT2 FLRT3 FLVCR2 FMOD FN3K FN3KRP FNBP1L FNTA FOLR1 FPR1 FREM2 FRK FSTL1 FSTL3 FSTL4 FTCD FTH1 FUCA1 FUCA2 FURIN FUS FUT6 FXYD6-FXYD2 FYB2 FZD8 G3BP2 GAA GALC GALE GALM GALNT10 GALNT6 GALT GAPVD1 GARS1 GART GAS6 GATM GBP1 GBP6 GBP7 GCHFR GCLC GCN1 GCNT2 GDF15 GDI1 GDI2 GDPD3 GET3 GGACT GGH GGT1 GHITM GINM1 GIPC1 GIPC2 GK2 GLA GLB1L GLO1 GLRX GLRX3 GLTP GLUD1 GLYAT GM2A GMDS GMFG GMPPA GMPR GMPR2 GNA11 GNA13 GNA14 GNAI2 GNAI3 GNAS GNB1 GNB4 GNE GNPTG GNS GOLPH3 GOT1 GOT2 GP1BA GP2 GP5 GPC1 GPC3 GPC4 GPC6 GPD1 GPD1L GPI GPR155 GPR180 GPRC5A GPT GPX1 GRHPR GRN GSK3A GSK3B GSTA2 GSTK1 GSTM2 GSTM3 GSTT1 GSTT2 GSTZ1 GUCA2B GUCD1 GUSB GYG1 GYS1 H1-10 H1-3 H1-5 H2BC17 H3-4 H3-7 HAAO HABP2 HADHA HADHB HAGH HAMP HARS1 HBD HCK HDDC2 HDGF HDLBP HEBP1 HES1 HEXA HEXB HGD HGFAC HGS HIBCH HID1 HINT3 HIP1R HK3 HLA-A HLA-B HLA-C HLA-DQA2 HLA-DRB1 HMCN1 HMOX1 HNMT HNRNPAB HNRNPC HNRNPH1 HNRNPL HNRNPU HNRNPUL2 HOMER1 HP HPCAL1 HPD HPGD HPN HPRT1 HPS6 HPX HSP90AB1 HSPA12A HSPA12B HSPA13 HSPA2 HSPA4 HSPA6 HSPA9 HSPD1 HTRA1 HYAL1 HYI HYOU1 ICAM1 ICAM2 IDE IDH1 IDH2 IDUA IFI30 IFIT5 IFNAR2 IFT140 IFT172 IFT20 IFT25 IFT27 IFT38 IFT46 IFT56 IFT70A IFT74 IFT80 IFT81 IGF2 IGFBP4 IGFBP5 IGFBP6 IGFBP7 IGLL5 IGSF8 IL18BP IL1R1 IL1RAP IL23R IL6ST ILDR1 ILK IMPA2 IMPACT INF2 INHBC INHBE INPP1 INPP5A INPP5D INPP5E IPO9 IQGAP1 IRGQ ISG20 ISOC1 ITCH ITFG1 ITGA3 ITGB1 ITGB1BP1 ITGB2 ITGB8 ITIH1 ITIH2 ITIH4 ITLN1 ITM2B ITM2C IVL JCHAIN JPT2 KCNJ1 KCP KCTD12 KDELR2 KHDRBS1 KHSRP KIAA0513 KIAA1614 KIF12 KIF23 KIF3A KIF3B KIF5C KIFAP3 KIR2DL3 KL KLC2 KLC4 KLK10 KLK14 KLK2 KLK3 KMO KNG1 KPNB1 KRT1 KRT10 KRT13 KRT16 KRT17 KRT18 KRT19 KRT2 KRT20 KRT31 KRT35 KRT4 KRT5 KRT6A KRT6B KRT6C KRT7 KRT74 KRT76 KRT77 KRT78 KRT79 KRT82 KRT85 KRT9 KRTDAP KTN1 KYAT3 KYNU L1CAM LAD1 LAIR2 LAMB2 LAMC1 LAMP1 LAMTOR1 LAMTOR3 LAMTOR5 LANCL1 LANCL2 LAP3 LAPTM4A LASP1 LBP LCAT LCN2 LCP1 LEAP2 LEP LEPROT LGALS1 LGALS3BP LGALS4 LGALS9 LGALSL LGI2 LGMN LHPP LILRA3 LILRA5 LILRB3 LIMS3 LIPA LMAN1 LMAN2 LMNA LMNB1 LMTK2 LNPEP LOX LOXL2 LPA LPL LRATD2 LRG1 LRP11 LRP2 LRPAP1 LRRC19 LRRC38 LRRC47 LRRC57 LRRD1 LRRN4 LRSAM1 LSR LTA4H LTB4R LTBP2 LTF LUM LY6D LYN LYPLA1 LYPLAL1 M6PR MADCAM1 MAL2 MAMDC2 MAN1C1 MAN2A1 MAN2A2 MAN2B2 MANBA MAOB MAP2K1 MAP2K4 MAP4K3 MAP4K4 MAPK3 MAPRE1 MARCKS MARCKSL1 MARS1 MASP2 MAT2A MAT2B MBL2 MBTPS1 MCAM MCCC2 MCEMP1 MDH2 ME1 MED30 MEFV MEGF8 MELTF METAP1 METAP2 METRNL MFAP4 MFGE8 MGAM MGAT1 MGAT2 MGAT5 MGST1 MGST3 MIEN1 MINPP1 MIOX MIPOL1 MISP3 MLEC MLPH MME MMP2 MMP7 MMP9 MMRN2 MNDA MOB1A MOCS2 MON2 MPDZ MPI MPO MRC1 MRC2 MRGPRF MRI1 MSLN MSN MSRA MST1 MT1G MTAP MTHFD1 MTHFS MTM1 MTOR MUC13 MUC20 MUC21 MUC4 MUC5AC MUC5B MUC6 MVK MVP MXRA5 MYADM MYDGF MYH11 MYH15 MYH9 MYL12A MYO1B MYO1D MYO1E MYO1F MYO5B MYO5C MYO6 MYOC MYOF NAGA NANS NAP1L1 NAP1L4 NAPA NAPG NAPRT NAPSA NARS1 NAT1 NAT8 NAXE NBAS NCAM1 NCCRP1 NCF1 NCF2 NCF4 NCK2 NCKAP1 NCSTN NDRG1 NDRG3 NDUFA10 NDUFA8 NDUFA9 NDUFS2 NEBL NECAP1 NECTIN1 NECTIN2 NEGR1 NELL1 NEU1 NF2 NHERF1 NHERF2 NHLRC2 NHLRC3 NHSL3 NID1 NIF3L1 NIPSNAP1 NMT1 NOMO2 NOS2 NPDC1 NPEPPS NPHS1 NPHS2 NPR1 NPR3 NPTN NQO1 NQO2 NRAS NRBP1 NSF NT5C2 NT5C3A NT5DC1 NT5E NTN4 NUBP2 NUCB1 NUCKS1 NUDCD2 NUDT1 NUDT2 NUDT4 NUDT5 NUDT9 OAF OAS2 OGDH OGFOD3 OLFM1 OLR1 OMD OPTN ORM1 ORM2 OS9 OSBP OSCAR OSCP1 P4HB PA2G4 PACS1 PACSIN2 PACSIN3 PADI2 PADI3 PADI4 PAFAH1B1 PAFAH1B3 PAH PAICS PAK1 PAK2 PAK4 PALS1 PAPPA2 PAPSS2 PARD3B PARD6B PAWR PC PCDH12 PCDHA11 PCDHA13 PCDHB1 PCDHGB2 PCDHGC3 PCDHGC5 PCK1 PCK2 PCNX4 PCOLCE PCOLCE2 PCSK1N PCYOX1 PCYT2 PDAP1 PDCD10 PDCD6IP PDE12 PDE8A PDE9A PDGFC PDGFD PDGFRB PDIA4 PDLIM1 PDXP PDZK1IP1 PEA15 PEBP1 PEBP4 PEF1 PEPD PEX11B PFAS PFKFB2 PFKM PFKP PFN1 PGA3 PGAM2 PGC PGD PGK2 PGLYRP1 PGM1 PGM2 PGP PHKB PHKG2 PHYHD1 PI15 PI16 PI3 PIGR PILRA PIP PIP4K2C PIPOX PITHD1 PITPNB PKD2 PKLR PKM PKN2 PKP1 PLA1A PLA2G2A PLA2G4D PLA2R1 PLAA PLAT PLAU PLBD1 PLBD2 PLCB1 PLCB3 PLCD1 PLCG2 PLD1 PLD3 PLEK PLEKHA1 PLEKHF2 PLEKHO2 PLG PLIN3 PLLP PLOD3 PLP2 PLPBP PLS1 PLS3 PLSCR3 PLSCR4 PLTP PLXDC1 PM20D2 PMM2 PMVK PODXL PON1 PON3 POSTN PPCS PPIB PPIC PPIL1 PPIL3 PPM1H PPME1 PPP1R13L PPP1R7 PPP2R1A PPP2R2A PPP2R5A PPP2R5D PPP3CA PPT1 PRCP PRDX1 PRDX3 PRELP PREP PRG2 PRKAA1 PRKAA2 PRKAB1 PRKACA PRKACB PRKAR1A PRKAR2A PRKCA PRKCI PRKCSH PRKD1 PRKD2 PRKDC PRNP PROCR PROM1 PROM2 PROS1 PROSER2 PRPS2 PRR4 PRSS2 PRSS22 PRSS8 PRTN3 PRUNE1 PSAT1 PSCA PSEN1 PSG11 PSMA1 PSMA3 PSMB1 PSMB2 PSMB3 PSMB4 PSMB5 PSMB6 PSMB7 PSMB9 PSMC4 PSMD1 PSMD12 PSMD2 PSMD3 PSMD4 PSMD5 PSMD6 PSMD7 PSME2 PSMF1 PTBP1 PTGDS PTGES3 PTGR1 PTGS1 PTPA PTPN23 PTPRC PTPRG PTPRS PTRHD1 PTX3 PVALB PVR PYCARD PYGB PYGL QARS1 QDPR QNG1 QPCT QPRT QSOX1 RAB11B RAB11FIP1 RAB11FIP5 RAB12 RAB13 RAB17 RAB18 RAB19 RAB20 RAB21 RAB22A RAB23 RAB25 RAB27A RAB27B RAB29 RAB3B RAB3D RAB43 RAB4A RAB4B RAB5A RAB5C RAB6A RAB6D RAB7A RAB8B RAB9A RABGGTA RAC1 RAC2 RAD23B RALA RALB RALBP1 RANBP1 RARRES1 RARRES2 RARS1 RASEF RBBP9 RBP2 RBP4 RBP5 RDH11 RDX REEP6 REG1A RELA REPS1 RETN REXO2 RHCG RHOC RHOF RHPN2 RILPL2 RNASE3 RNASE6 RNASET2 RNF114 RNH1 RNPEP ROBO4 ROCK1 ROR1 RP2 RPA3 RPAP3 RPIA RPL13 RPL17-C18orf32 RPL27A RPL28 RPL3 RPL35 RPL4 RPL5 RPL6 RPL7A RPN1 RPS11 RPS16 RPS20 RPS3 RPS6KA3 RPS7 RPSA RPTN RRAGD RRAS RSU1 RTCB RTKN RTN4 RTN4R RTN4RL2 RUFY1 RWDD1 S100A1 S100A12 S100A13 S100A14 S100A16 S100A4 S100A6 S100A7 S100A8 S100A9 S100P SAA2-SAA4 SAMD9 SAMM50 SAR1A SARDH SARNP SARS1 SBDS SCAMP1 SCAMP2 SCARB2 SCFD1 SCGB1A1 SCIN SCNN1G SCOC SCP2 SCPEP1 SCRN2 SDC2 SDC4 SDCBP2 SDK1 SEC14L2 SEC23B SECTM1 SELENOF SELENOO SEMA3A SEMA3D SEMA3F SEMA4A SEMA4D SEMA5A SEMA7A SEMG1 SEMG2 SEPHS2 SEPSECS SEPTIN8 SEPTIN9 SERBP1 SERINC1 SERINC3 SERPINA1 SERPINA10 SERPINA3 SERPINA5 SERPINB10 SERPINB13 SERPINB2 SERPINB3 SERPINB4 SERPINB5 SERPINB8 SERPINC1 SERPIND1 SERPINF1 SERPING1 SERPINI1 SFN SFPQ SFRP1 SFT2D2 SFXN1 SGSH SGTA SH2D4A SH3BGRL2 SH3BP4 SH3GL1 SH3KBP1 SH3YL1 SHANK2 SHBG SHISA5 SHISA7 SHMT1 SHPK SHTN1 SIAE SIGLEC1 SIRPB1 SKAP1 SKIC2 SKIC3 SKP1 SLC12A1 SLC12A9 SLC13A3 SLC15A2 SLC16A1 SLC17A5 SLC18A2 SLC1A5 SLC22A11 SLC22A13 SLC22A2 SLC22A4 SLC22A6 SLC22A8 SLC25A1 SLC25A3 SLC25A5 SLC26A4 SLC27A2 SLC2A1 SLC2A13 SLC2A2 SLC2A3 SLC2A5 SLC2A8 SLC2A9 SLC30A4 SLC30A7 SLC31A1 SLC34A1 SLC35A5 SLC35F2 SLC35F6 SLC36A2 SLC37A4 SLC3A1 SLC44A2 SLC44A4 SLC47A1 SLC49A4 SLC4A1 SLC5A1 SLC5A12 SLC5A8 SLC6A14 SLC6A19 SLC7A8 SLC7A9 SLC9A1 SLC9A3 SLCO4C1 SLITRK1 SLITRK5 SLK SLPI SLURP1 SLX9 SMIM1 SMIM24 SMO SMPD1 SMR3B SNCG SND1 SNF8 SNX18 SNX2 SNX27 SNX5 SNX6 SNX9 SOD2 SOD3 SORD SORL1 SORT1 SPARCL1 SPAST SPI1 SPINK2 SPINK7 SPINT1 SPINT2 SPNS1 SPOCK1 SPOCK2 SPON1 SPP1 SPP2 SPR SPRR1A SPRR1B SPRR2G SPRR3 SPRYD4 SPTA1 SPTBN1 SPTBN2 SQOR SQSTM1 SRC SRGAP1 SRI SRP68 SRR SSC5D SSH3 ST13 ST14 ST3GAL4 ST3GAL6 ST6GAL1 STAM STAM2 STAMBP STARD10 STAT3 STAT5B STAT6 STC1 STEAP2 STEAP4 STIP1 STK10 STK25 STK38 STOM STOML3 STRADA STRADB STRAP STUB1 STX12 STX7 STXBP3 STXBP5 SUCLG1 SUGT1 SULT2B1 SUMF1 SURF4 SUSD2 SVEP1 SWAP70 SYK SYPL1 SYT1 SYTL2 TAC3 TACSTD2 TADA2B TAGLN TAGLN2 TALDO1 TAOK1 TAX1BP1 TBC1D10A TBC1D10B TBC1D24 TBC1D4 TBC1D8B TBCB TBCD TCIRG1 TCN2 TCP1 TECPR1 TES TF TFF1 TFF2 TFG TGFBI TGFBR3 TGM1 TGM3 THBS1 THBS4 THOP1 THSD7A THY1 TIGAR TIMP1 TIMP2 TIMP3 TINAGL1 TIPE2 TIPRL TLN1 TLR2 TLR5 TM9SF2 TMBIM1 TMC4 TMED10 TMED9 TMEFF2 TMEM106A TMEM106B TMEM192 TMEM222 TMEM256 TMEM37 TMEM63A TMOD3 TMPO TMPRSS11B TMPRSS11D TMPRSS11E TMT1A TNFSF10 TOGARAM1 TOLLIP TOM1 TOM1L1 TOMM40 TOR1A TOR1B TP53I3 TPD52L1 TPI1 TPM1 TPM3 TPMT TPP1 TPP2 TPRN TPT1 TRADD TRAPPC3 TREH TREM2 TRHDE TRIM16 TRIM21 TRIM25 TRIM29 TRIM47 TRIOBP TRIP10 TRIP6 TRPV6 TSG101 TSLIG1 TSNAX TSPAN2 TSPAN6 TSPAN8 TSPO TST TSTD1 TTC21B TTC8 TTLL12 TTLL3 TTN TTR TUBB2B TUBB4B TUFM TWF1 TWF2 TWSG1 TXN TXNDC17 TXNDC5 TXNL1 UBA3 UBA5 UBE2Z UBTD1 UBTD2 UEVLD UGGT1 UGP2 UGT1A8 UGT2B7 ULBP3 ULK3 UMPS UNC13B UNC45A UNC93B1 UPK1B UPK2 UPK3A UQCRB UQCRC1 UQCRC2 USP12 USP14 USP5 VAMP8 VASN VASP VAT1 VCAM1 VDAC1 VDAC3 VGF VIL1 VILL VMO1 VNN1 VPS13C VPS25 VPS26A VPS26C VPS28 VPS29 VPS35 VPS36 VPS37B VPS37C VPS37D VPS4A VPS4B VPS53 VSIG4 VSIR VTA1 VTN VWA1 WAS WASF2 WASHC4 WASL WBP2 WDFY1 WDR35 WDR7 WDR72 WFDC1 WIPF1 WIPF2 WWP1 XPNPEP2 XPNPEP3 XPO1 XRCC5 XRCC6 XYLT2 YES1 YKT6 YOD1 YWHAE ZC2HC1C ZC3HAV1 ZDHHC1 ZFYVE19 ZMPSTE24 ZNF507 ZNF534
